Paper: PMC9627509
Gene lists read by software from the paper's tables and supplementary files (Rummagene). Names were converted to human gene symbols, whatever the organism studied; row order is not kept.

Column: fimmu-13-1015882.nxml--Gene
Caption: validated the diagnostic prognostic efficacy of each shared hub genes through ROC curve ( **Table 1**)  AUC of 20 hub genesSCDOAS1LOC100008589TNFSF13BWIPI1C21orf51H1F0STOMFCRLATAGLNFAM129CCD79BAUTS2NOSIPLOC728643PMP22EBI2PPP1R13BLRCH4LAMA5
Genes (18): AUTS2 CD79B FCRLA GPR183 H1-0 LAMA5 LRCH4 NIBAN3 NOSIP OAS1 PMP22 PPP1R13B SCD SMIM11 STOM TAGLN TNFSF13B WIPI1
